Paper: PMC8783724
Gene lists read by software from the paper's tables and supplementary files (Rummagene). Names were converted to human gene symbols, whatever the organism studied; row order is not kept.

Column: BMRI2022-7697558.nxml--Hub_gene
Caption: shown in Figure 3(a). We present the top 20 genes in Figure 3(b) and **Table 3**  Topological result exploration for top 20 genesMX1IFIT1ISG15RSAD2IFI44LIFI44IFIT3OAS2OAS1IFI6XAF1IFIT2GBP1OAS3HERC5IRF7OASLIFI27EIF2AK2LY6E
Genes (20): EIF2AK2, GBP1, HERC5, IFI27, IFI44, IFI44L, IFI6, IFIT1, IFIT2, IFIT3, IRF7, ISG15, LY6E, MX1, OAS1, OAS2, OAS3, OASL, RSAD2, XAF1
